Paper: PMC12203564
Source: Rummagene, which extracts columns of genes from supplementary tables. Genes are given as human symbols even where the study used another organism, and not in the table's order.

Column: v1.xml-Table_2-Gene
Genes (18): NF1, ARID1A, PRSS1, TP53, ATM, MYC, BRAF, BRCA2, TGFBR2, KDM6A, RNF43, GNAS, CDKN2A, SMAD4, BRCA1, TTR, RREB1, KRAS

Column: v1.xml-Table_3-Gene
Genes (9): ARID1A, BRCA2, BRCA1, TP53, NF1, ATM, KDM6A, KRAS, BRAF
